Paper: PMC6381667
Gene lists read by software from the paper's tables and supplementary files (Rummagene). Names were converted to human gene symbols, whatever the organism studied; row order is not kept.

Column: 13048_2019_Article_494.nxml--Gene_Name
Caption: S2B. Among them, five genes were mutated in at least two EOC cases (Table **4**)  Five top genes mutated at least twice with an absolute fold-change ≥ 2 and p ≤ 0.01 of RNA expression between tumor and normal tissue samplesGeneTTNMUC16BRCA1NRASINSR
Genes (15): BRCA1, CAD, INSRR, ITPRID1, MUC16, NAV3, NELL2, NRAS, OBSCN, OR4N2, PGLYRP4, RBM15B, TP53, TRPC7, TTN

Column: 13048_2019_Article_494.nxml--Gene_information
Genes (5): BRCA1, INSR, MUC16, NRAS, TTN
